Gene lists read by software from the paper's tables and supplementary files (Rummagene). Names were converted to human gene symbols, whatever the organism studied; row order is not kept.

Genes (10): NLRC4, PLCG2, PSTPIP1, TNFAIP3, STING1, OTULIN, NLRP12, NLRP3, NOD2, MEFV
Column: fimmu-11-00475.nxml--Gene
Caption: number of autoinflammatory skin diseases other than AiKD can be proposed as shown in **Table 1**  Categorized autoinflammatory skin manifestationsNLRP3NLRP12PLCG2NLRC4n.d.PSTPIP1PSTPIP1, NSCRN, n.d.MEFVTNFAIP3NOD2TREX1, SAMHD1, STING1TREX1, RNASEH2B, RNASEH2C, RNASEH2A, SAMHD1, ADAR1, IFIH1STING1PSMB8, PSMB9, PSMB10, PSMA3, PSMB4, PSMG2, POMPOTULINSERPING1, F12, PLG, ANGPT1

Paper: PMC7093487
